Paper: PMC5884707
Gene lists read by software from the paper's tables and supplementary files (Rummagene). Names were converted to human gene symbols, whatever the organism studied; row order is not kept.

Column: v1.xml-Table_1-Locus_Discovery_Reference
Genes (72): ABO, ADAM29, ADCY3, ADSS1, AHRR, AKAP9, AMFR, ANKRD16, ARRDC3, ASTN2, ATAD5, ATG10, ATXN1, BCL2L11, BRCA2, CCDC88C, CCND1, CDCA7, CDKAL1, CDYL2, CHST9, CNTNAP1, CREB5, CUX1, DCLRE1B, DNAJC1, EBF1, ELL, ESR1, ESRRG, EXO1, FGFR2, FOXP1, FOXQ1, FTO, GAREM1, GIPR, GRHL1, HELQ, HIVEP3, HNF4G, IGFBP5, KANSL1, L3MBTL3, LMX1B, LSP1, MCM8, MDM4, MRTFA, MYC, NREP, NRIP1, NTN4, OTUD7B, PAX9, PDE4D, PHLDA3, PIDD1, PLA2G6, PRC1, RAB3C, RAD51B, RALY, RANBP9, SETBP1, TET2, TGFBR2, TOX3, TRIM46, VGLL3, XRCC6, ZBTB38
